Paper: PMC12886888
Source: Rummagene, which extracts columns of genes from supplementary tables. Genes are given as human symbols even where the study used another organism, and not in the table's order.

Column: 42003_2025_9476_MOESM1_ESM.pdf-3-P60
Genes (6): ZNF398, POLD3, TP73, STXBP1, DDX17, IL2RG

Column: 42003_2025_9476_MOESM3_ESM.xlsx-Sheet1-Gene_Names
Genes (140): CNN2, PECAM1, C4BPA, FERMT3, MAPRE2, ACTBL2, TXN, EEF1D, GCA, HP, MMP9, VTA1, TNXB, PSAP, TAF4B, BID, SERPINA11, H2AC4, SV2C, GLRX, PRAP1, H4C6, PCDH18, CTTN, H1-5, UBB, TUBA1A, LBP, S100A12, FKBP1A, MMP8, PPIA, PFN1, AZU1, PDLIM1, MPO, PAICS, CTSG, TUBA4A, SLC2A3, CRP, MYL6, ACTB, NHERF1, PLEK, FGB, DEFA1, QPCT, S100A8, SNAP23, GSTP1, DST, BTBD8, CRKL, CORO1A, YWHAZ, LASP1, ARHGDIB, SAA1, MAN1A1, BGLAP, TMSB4X, RAB11A, SH3BGRL3, PPIB, LYPLA1, DNM1L, VPS13D, DBN1, RNASE3, MAPRE1, CDC42, UBE2N, RPS12, ADH1A, MNDA, CDA, PRTN3, CAVIN2, ABRACL, RAB7A, SRSF12, ZNF185, COL1A1, ZNF132, BMP1, MTPN, NUCB2, TPM4, BIN2, ZYX, DUSP3, COL1A2, ACTN3, HBB, TUBB4B, PDLIM7, SYTL4, FGL2, HAPLN1, PRDX5, LGALSL, RNASE2, CTSC, NPC2, CALD1, TAOK2, TBC1D4, MIF, SH3BGRL, RAB14, CALM3, CAP1, HCLS1, TLN1, LRG1, TUBB1, EIF5A, RAB27B, TNC, CD22, FYB1, S100A9, FLNA, H1-2, NAB2, TPM3, MPIG6B, SAA2, C3, SNCA, PDIA6, ARHGAP45, ILK, HSPB6, ACTA2, SERPINA1, TUBB, PPP1R14A, TMEM40
